Gene lists read by software from the paper's tables and supplementary files (Rummagene). Names were converted to human gene symbols, whatever the organism studied; row order is not kept.

Genes (15): VANGL2, CLDN1, SLITRK4, TBX5, INMT, CRLF1, PITX1, APOD, RARB, PTPRD, CCN5, KY, PI16, ASPA, ISL2
Column: jmg-2022-108690.nxml--Gene
Caption: downregulated genes, showing the most significant changes in the expression fold, are listed in **table 2**  Top 10 upregulated and downregulated DEGs identified after mRNASeq analysis of skin fibroblasts in patients with SYS and controlsHOTAIRENSG00000256618ENSG00000153707ENSG00000179542ENSG00000244300ENSG00000069011ENSG00000163347ENSG00000159556ENSG00000077092ENSG00000162738ANGPTL1ENSG00000089225ENSG00000164530ENSG00000255399ENSG00000241644ENSG00000006016ENSG00000108381ENSG00000064205ENSG00000174611ENSG00000189058

Genes (114): SORD, VANGL2, GALNT18, RASSF2, NFE2L3, MEDAG, KY, C11orf87, RASSF5, DLX1, GCNT4, OTULINL, PI16, COTL1, ANGPTL1, CRACR2A, CLEC2B, POPDC3, TBX5, NINJ2, SEMA3D, LRRC1, RARB, CLDN1, PPM1H, CCN5, CDH13, TMEM132B, GTF2F2, MKX, IDO1, ITPR1, SLITRK4, MLLT11, KCTD12, DKK2, CH25H, VSIR, PITX1, VGLL3, BUB1B, APOD, FABP5, ANGPT1, LOXL4, RCAN2, FIBIN, TNIP3, PCDH19, NUF2, TTC12, AOX1, HMGA2, SOX11, ISL2, HSD3B7, PLAT, PTPRD, SLC16A4, MEX3A, RUNX2, ASPA, MYO1D, CFI, CRLF1, SPP1, SRGAP1, SERPINB2, KIT, COL24A1, RBP1, INMT, KIF14, DCLK1, ANKRD35, P3H2, C6orf132, PFKFB4, BDNF, ESR1, DCBLD2, ITM2C, PDCD1LG2, PIM2, NCKAP5, GPRC5C, CEMIP2, PLOD2, NAAA, PRSS35, PRXL2A, KIF18A, CDK1, ADRA2A, DAPK2, RGS2, TLR4, FAM180A, CASP10, MEGF10, C1orf21, CENPU, GATA2, PEAK1, ITGB3, SAT1, SP6, TMSB15A, FGD4, CLSTN2, CENPA, UBA7, COL8A2, PHKA1
Column: jmg-2022-108690supp004.xlsx-Suppl_Table_5-Supplementary_Table_5_Complete_list_of_DEGs; jmg-2022-108690supp004.xlsx-Suppl_Table_5-Unnamed_1

Paper: PMC10086475
